Paper: PMC13712016
Source: Rummagene, which extracts columns of genes from supplementary tables. Genes are given as human symbols even where the study used another organism, and not in the table's order.

Column: 12909_2026_9957_MOESM1_ESM.docx-4-Item_No
Genes (7): ANXA1 ANXA2 ANXA3 ANXA4 ANXA5 ANXA6 ANXA7
